Gene lists read by software from the paper's tables and supplementary files (Rummagene). Names were converted to human gene symbols, whatever the organism studied; row order is not kept.

Genes (15): BMP2, CCN2, CMTM2, DTD1, FSCN1, MAP9, MFHAS1, NPY, SLC22A15, SMIM3, SNX18, STMN4, THEM4, TTC12, ZNF423
Column: 41416_2025_3239_MOESM3_ESM.xlsx-Sup_Table_1_2-Unnamed_1

Paper: PMC12764965
